Gene lists read by software from the paper's tables and supplementary files (Rummagene). Names were converted to human gene symbols, whatever the organism studied; row order is not kept.

Genes (8): ACTB BGLAP RUNX2 IL6 SPP1 RPL13A BMP2 ALPL
Column: fphar-15-1412169.nxml-TABLE_1-Gene

Paper: PMC11338925
